Paper: PMC8665344
Source: Rummagene, which extracts columns of genes from supplementary tables. Genes are given as human symbols even where the study used another organism, and not in the table's order.

Column: main.nxml--Genes
Caption: MyiQ System Software Version 1.0.410 (Bio Rad Laboratories Inc., USA). Primers, as presented in **Table 2**  Primers used for the quantification of genes of interest (GOI) and housekeeping genes (HKG) expressionHKGHPRTACTBGOICLDN3CLDN5ZO1ZO2MUC-2
Genes (6): ACTB, CLDN3, CLDN5, HPRT1, MUC2, TJP2
